Paper: PMC11831233 (part 2 of 20)
Gene lists read by software from the paper's tables and supplementary files (Rummagene). Names were converted to human gene symbols, whatever the organism studied; row order is not kept.

Column: NIHMS2052781-supplement-2.xlsx-22Rv1_2212_DOWN_in_CPSF1_sh-Unnamed_6
Genes (2202): ALDOA, RAB21, ERMP1, MZT2A, ANXA7, ANKRD24, NRAS, MNMIP1, RDH11, PHPT1, GET1, ATAD5, PTGR1, CPSF1, SOAT1, PIR, COX10, KCNQ4, PPP2R3C, GATA3, MBD3, NUDT8, STOM, PRICKLE4, RIC1, THEM6, RGMB, ANO5, PRR13, SLC67A1, CCNY, FAHD1, ANKIB1, PMM1, GALNT18, VEGFA, VPS9D1, ATF1, RPL31, DNASE2, ADK, PRSS23, BRCA1, RTRAF, SLC17A5, LHX9, PCDHGC3, AKAP6, CREBL2, PFKM, DLGAP5, WDR31, DHRS7B, YJU2, KIF12, MTUS1, BEX1, TEX261, CHEK1, PGAP6, FN3KRP, RNF14, NDRG1, CRADD, SLC1A5, TBC1D19, EIF3F, CTNNAL1, FASTKD2, RPS7, CCDC74A, ADGRB3, TSG101, PIGA, SRSF6, UBQLN1, LSR, CERS5, C22orf39, GCH1, C9orf72, CLK3, MYORG, PTCHD1, B4GALT1, PSRC1, KDM3A, ZNF592, YIF1B, MORN2, CDK9, ADM2, TMOD3, UBE2F, FAM8A1, SCAMP4, SLC25A23, NDRG4, NIPAL1, POU3F3, SDF2L1, ACTG1, CNTRL, CREBZF, ALDH1A1, PCDH1, PAM, ITPR3, ORAI1, PRMT6, PDZD7, SLC18B1, HLA-B, CNKSR2, ATCAY, ST8SIA4, ACP3, HNRNPUL2, ZC3H11A, REPS1, WEE1, LMO4, TNNI3, ZNF593, CCNG1, SYP, AGFG2, GHDC, PTBP3, TUBB2B, MECOM, TFRC, MND1, KDM4C, RPL12, LIMA1, IFT52, C1QL4, NIPAL2, CAB39L, GTPBP2, ATP5F1D, ZW10, NOSTRIN, ATG10, TXNRD1, TNS2, YIF1A, ARHGAP45, KLF15, KLHDC2, RPGRIP1L, STEEP1, ERGIC2, TMEM187, STAC, IRF2, PIN4, MRPL51, TMEM87B, OARD1, IFNGR2, CPSF4, ZDHHC24, SLC7A8, RERG, DIMT1, ZDHHC20, COL28A1, DDX50, ARRB2, RTL8C, HOXA5, MMGT1, ECD, MEA1, HOXB7, BCAT1, MARK1, ATP5MC2, CACNB2, MZT2B, CP, LSS, TBC1D8B, ELOVL7, SETD3, ENPP1, TYMP, NCOR2, STIM1, DBP, UACA, FBXL14, ATP5PB, KCNK5, BHLHE41, PPP2R2B, TTLL5, TARS1, C1GALT1C1, CERS6, AUH, TIRAP, IKZF2, ZNF837, CARS1, PYGL, CNDP2, SNX7, CUTA, EIF3H, NADSYN1, NME1-NME2, F5, AKR1C2, BBIP1, HSP90B1, TLCD1, HSPA5, TRAF3IP2, UBALD2, ATG9A, CNTLN, UBE2H, CARMIL1, TEX15, SLC30A9, SREK1, BTBD2, SLC29A2, PRRG4, NEK2, ZNF367, CNTFR, TMPRSS2, INSIG1, UPF3B, YAP1, SNRNP48, ALDH3A2, RPL4, HUS1, NUDCD1, SLC35A5, GADD45G, WDR13, SLC68A1, BEX5, COLEC12, SKIC3, TANGO6, NUDT18, SGCZ, RGS2, KCNC4, ADAMTS20, SAP25, CETN2, RNF24, POLG, ARL6IP5, TMEM33, CLIP2, CCDC91, TLDC2, NEMP1, RYR1, MXI1, ADSS1, GATC, RCBTB2, BAZ2B, MPC2, NEK1, LASP1, FYN, TOMM5, DGCR2, SEPHS2, CENPK, FADS1, IFT57, UROD, PDGFC, EPS8, ELF1, CD44, MOB2, YWHAH, BCAP29, CDYL2, RAD51, ZDHHC9, NSMCE4A, LRRK2, CCNL2, ACSS2, DGKZ, ORC3, CMC2, PRDX4, ADCYAP1, CEP57, PARVA, HMMR, NUPR1, ZC3H6, MRPL13, KLHL36, RPRML, RASL11A, HOXA10, MCUR1, SLC6A15, RPS16, AOX1, HOXA7, HOMER2, NDC1, IARS1, TMEM135, POLR3K, NCBP1, OCIAD1, PLEKHG6, STAT6, KREMEN1, SFT2D3, BLTP3B, RBX1, APIP, MON2, HOXA13, SYNGR3, FRY, CALCB, PGAP2, SMAGP, NAA40, SLC44A4, SH2D4A, EFNA3, KYAT3, EOLA2, PXMP2, HSDL2, RAD54B, COG5, KLK4, CTBS, GEMIN8, DHCR24, MTFP1, CAPG, NDUFB8, PHF1, DHRS2, ENOSF1, PPM1N, PGM3, SERBP1, PIP4P1, DNMT3B, MRPS12, PHF3, EIF3L, RASA1, GABARAPL1, CYP27B1, NHERF1, UTP20, PCDHA1, MERTK, SLC25A40, TRAM2, ATG2B, SASS6, VLDLR, TRAPPC6A, WDR76, FCGRT, UBR3, NEMF, SLC25A30, EFCAB10, HMGB2, EIF2A, SOX9, SNX25, MCM5, MTHFD2, GCHFR, ECH1, TXNDC9, PTK2B, RAD51AP1, REXO2, SIGIRR, SRA1, MTCL3, TMEM161A, MCTS1, CNIH1, SUCLA2, GLUL, DNM1, SLIT2, CATSPERZ, TSPOAP1, TMEM50A, MOSPD3, C12orf57, NUAK2, RLIG1, MYDGF, ISOC1, CDS2, KIF24, DHFR, TBC1D9, PLA2G6, KDM1B, RASGRP1, RAD18, GTF3C6, ALG9, PAAF1, GPR160, MAP2K1, RASEF, CCKBR, LNPEP, GALM, NR2F2, LMF2, STRN, CDC45, RELT, TMEM164, ZMAT1, TMEM45B, SEC23A, MYADM, MYO7A, TMEM102, ATXN1, DPH6, HERPUD1, DCUN1D5, SLC22A23, CYSTM1, S100P, SNX12, TASP1, SKAP2, MOB3B, STYK1, CTAG2, ZNF524, GALK1, CTSO, KDM5D, PCDHA8, AMZ2, ASMTL, NUP88, SYTL1, GNPNAT1, CD58, PIM3, DAZAP2, HOXB5, HES6, CDC42EP1, IFT74, SNTA1, VPS37C, MTREX, TP53INP2, ANKFY1, THBS1, EMC6, AHCY, KCNMA1, NUP35, DCAF16, ATP11C, ADGRG6, PRKAA1, CARNS1, TMEM144, P4HA1, GUSB, CCDC22, ZNF641, TMLHE, CDC42SE2, DCTN1, TUBA1A, ZNF438, KCNK1, C1orf21, PHGDH, ARHGEF40, PEX3, NXPH4, PDK3, FRRS1, AHCYL2, JUND, BRCC3, DESI1, RPS15A, LRRC45, ADAM10, RIMS1, ENPP4, CTH, FEV, KDELR3, PARP2, BRI3BP, HCFC1R1, MFSD6, SLC38A7, COL4A3, SAXO5, SLC35A3, MAP1S, DYNC2LI1, SLC17A7, CEBPB, MYO1A, RPS6, GC, MPV17L2, KLHL28, SLC66A3, SLC35D2, ZNF98, GNG12, SLC35G1, RDX, HOXC4, OMA1, PRLR, ITGA5, LMAN2, STARD4, CALCOCO2, SLC2A13, TRIP10, ACTR1B, NKRF, SLC37A3, JAKMIP2, KIF16B, NDUFB7, TRAK2, CX3CL1, ST6GALNAC4, RHOBTB3, MAP3K13, ANKRD42, MRPL12, ACRBP, GANC, TIPIN, POFUT4, RPL11, GSTO1, STAU2, WIPI1, TMEM14C, NMB, LTBR, HOPX, SMPDL3A, GRIP1, EML6, PVR, ADD3, BET1, CDC50B, KLHL5, GGACT, FTO, ASB9, TCF25, PLEKHA4, PPP1CA, METTL23, DERA, ENO2, CC2D2A, PTPRB, PEX5L, NAB1, PIGV, BMAL2, NFIA, NOTCH3, SHPRH, RABAC1, TLCD3A, DDT, SMCO4, GDF11, KIF21B, PWWP2A, RHOBTB1, RPL36AL, MYO5B, ARFIP2, HES7, BLVRA, EBP, GLIS3, ZNF827, TTC19, ATP1A1, CNTNAP5, ESD, GLRX, RAB11A, SCD, ABHD3, EFHC1, LSM11, RPS10, CITED4, PPFIBP2, LINS1, BTN3A2, RASSF7, TSPAN8, ZP3, SPEF2, CYB5B, AIG1, TXNIP, SCUBE2, SAP30, BEX2, PAX6, MED21, CARNMT1, IGBP1, ELAPOR2, MCUB, CAMK2D, CHRNA2, CPNE7, GMNN, UCHL3, HMGCR, SCIN, GOLM1, PLPP3, ZNG1A, DDX41, CTDSP2, EPOR, ETS2, TMED3, SAPCD2, NSD2, NAGA, ACO1, VSTM2A, AP3M1, WDFY3, WWP2, PITRM1, UBE2A, PMPCB, RDH14, MCM9, ATG16L2, BICDL2, NDEL1, PTMA, CD82, PHC1, LIMCH1, LDLR, OGDHL, VASH1, APLN, CRELD2, ATAD2B, PHLDB2, RFC3, ITPR2, ITM2C, CTDSP1, MPC1, ZFAND3, GSDMD, ORMDL1, JADE1, HMGN2, LAMB1, NAF1, MTFR1, FGFR3, PDGFB, ABHD15, STOX1, TM9SF1, TMEM97, CADPS2, PPP1R13L, MPDU1, DDX3Y, NIF3L1, ELMO1, GABPB2, PRKCD, TLCD3B, COPS8, CD164, SNTB1, ARHGEF18, TNIK, PDXK, STXBP4, DNAAF3, WIF1, ELAPOR1, TAF9, SPAG9, COX20, DHRS7, MOCS1, ASNS, CTSC, RCAN2, NQO2, EDIL3, PPA2, POF1B, TMEM127, SORT1, USP3, SIVA1, CHCHD5, FAM114A1, TTF2, HAUS4, RNF43, CERCAM, MEIS1, ATL3, UBE2D2, PNPLA8, HDAC6, TMEM53, STXBP6, EVA1C, RPS15, SLC1A1, CCDC88A, AMD1, PHYHIPL, AFAP1L1, SERHL2, CASKIN1, SKP2, CHSY3, ELOVL6, KLB, DARS1, IDI1, LMNB2, DNAJC21, TTC6, INPP5J, GINM1, TIPE1, TMEM107, WDFY1, PPFIA4, LNPK, PDXDC1, SMARCA1, GOLPH3, IFITM2, AHNAK, NRM, USP40, EIF4G3, ZFYVE26, OSBPL10, RAC3, ALMS1, UPP1, SLC39A7, ARMCX3, CMPK1, ENHO, PTPRJ, DPY19L3, TSPAN13, UMAD1, MASTL, POLE4, GK, HEBP2, CLDN11, IFT38, ABHD11, SUPT4H1, TPCN2, PLXNA2, TUBB4B, SNUPN, CDH7, TAF9B, CLDN3, SPTBN4, RUNDC3B, TUBE1, WDHD1, USP1, IQGAP2, AP1B1, PRKACB, CCNI, TBC1D7, RNF20, CALHM2, MORC4, TOB1, SMC6, ERG28, MRPS6, SLC25A1, UCHL5, ANLN, FAM111B, EIF4EBP1, TEX264, ALPL, HDGFL2, NIBAN1, TRPC4AP, EOLA1, EEIG2, RBM47, SC5D, PPP1R3B, TMEM14B, HABP4, EIF5B, GDAP1, PPFIA3, KDM6B, PLAUR, TRIM56, TMEM45A, CHGA, RNF141, QKI, ME3, PLEK2, LYSET, C1orf122, SLITRK2, DGAT1, RBM15, BLVRB, WDR17, RASSF5, RPL10, CBX7, VRK3, PITPNM1, ENKD1, DCTN2, SLC20A1, MAPK12, SEC24D, ACSM3, GINS3, GGCX, STARD3NL, CFAP410, TOR2A, TRMT11, ENTREP2, NOA1, PAIP2B, MRPS35, MAPK6, RAD51B, DBT, DCPS, TUBA4A, CCNB1IP1, ERGIC1, BBS7, LITAF, HSD17B4, PLS3, DTD1, RTKN2, KATNB1, MBTPS2, TNXB, FASTKD1, MEST, SFN, CENPW, ZNF813, ACOT13, VPS29, PDLIM1, GADD45B, SVBP, HSD17B7, FANCI, SGCE, HBQ1, CKMT1B, PET117, XKR7, LIPH, P4HA2, CSNK2A1, SLC7A11, SPCS3, ALPK1, TMTC1, SLC6A9, CPNE2, SERP1, PIK3R3, NARS2, VPS45, PRNP, DOLK, SCNN1A, BBS2, CCNDBP1, TMED1, RPS17, RRAS2, ASF1B, UCK2, DHRSX, SLC4A10, TPT1, CHPF2, FADS3, MVP, HPRT1, WSB1, NUDT15, XRCC1, RAP1GAP, NR3C2, CLIP1, BRWD3, BCL7C, PSD, IVNS1ABP, KIF15, TLL1, PHLDA2, HELLS, MFSD1, AFF1, SMC5, NDUFS1, MYO18A, RRM1, DOCK1, NT5E, SPATS2L, FOXRED1, MAX, MIA2, PRPSAP1, C17orf107, INTS13, IAH1, ACACB, APOH, TSPAN3, CIC, PLPPR4, SELENOM, ENO3, REEP5, LIN54, ALB, ARID5B, WDR43, CHAC1, TMEM205, UBE2J1, PGK1, PXDC1, TRIP13, CNTN1, SERPINB1, FBXO36, TM7SF2, MLLT10, FKBP2, POLR1D, ZNF215, CA8, TXNRD3, DNAJC10, SGSM2, PSME3IP1, EFCAB11, NFKBIB, ACADS, RUFY1, ARL1, PCOLCE, IRX3, FZD2, TLE6, TMUB1, BUB3, TNS3, PSPH, ACAT2, SLBP, SPTLC2, EMC7, RPS5, TTC39A, RAB26, SLC4A2, NEDD1, PCK2, BCOR, SLC25A24, DCPH1, LMTK3, DMAC2L, E2F7, PALLD, UNC13B, DOCK8, C2orf81, FAM227B, ALKBH7, SPINK5, PDIA4, RPL22, HEXB, GJB1, HM13, AKR1C3, MYLIP, PIM1, CPLX2, BNIP3, FANCC, SDC2, MIPOL1, BRCA2, EDEM2, FDPS, CENPC, ENDOG, ZC2HC1A, RTN2, SKIC8, TRAF4, NCOR1, TUBGCP3, TMEM201, LGALSL, SLC43A3, CAPS2, PLSCR4, UBXN1, RSPH3, AP3S1, MAPRE2, DSCAM, EEF1B2, PROCR, TRIM36, SLAIN1, CFAP298, RGS3, HGF, GTF2F2, PLK4, PGM1, KIAA0040, SLFN11, NPEPPS, BTN2A2, SH3GLB2, NSL1, ATXN10, SDC4, TMEM67, TWIST1, RAD23A, SAYSD1, DPY19L1, F2RL1, DDAH1, KCNS3, LRRC75B, FREM2, ALDH1L2, AARS1, BAG2, SLC16A3, PRMT3, NOP53, METTL8, CRLF3, FLRT3, GNPDA2, SPOCK2, NEK8, FGGY, CHFR, ZBTB10, PRSS16, CCSER1, CDC25B, CRBN, LARP4B, DHX35, MOXD1, PRPS2, SLC41A3, HEXIM1, NCAPD3, TCEAL8, SDCBP, MPLKIP, GMPR, SLC10A7, LPL, PMM2, RTN3, IRAK1BP1, MFSD12, PARPBP, SLC3A2, HOXB8, ALG14, HOXA9, SHMT2, RPL10A, KYAT1, PTDSS2, LIPG, MLXIPL, ANAPC16, PACSIN2, IRF2BP2, CAT, SBNO2, NMNAT2, FMNL1, ARLN, RCN1, VOPP1, RPUSD4, COX7A2L, PEPD, DPYD, FEN1, SREBF1, DIAPH3, SLC29A1, TMC4, MYO19, PCSK9, SLC38A9, STARD10, KRT18, ITGB3BP, SUDS3, DYNC1I2, STAMBPL1, CTU2, NES, RGS10, GPSM2, LPAR3, UGT8, CDK5RAP3, DISP2, DCTN6, CBS, ELMOD2, FAH, PUM3, PRR15, COL14A1, TLCD4, UBE2K, ENTPD4, IGIP, COQ2, WWC2, PDCD10, TPPP3, IDH1, SLC39A8, HPSE, AP3B1, ARHGAP11B, DMAC2, PGRMC1, TPRA1, C1orf115, GOT1, PARM1, OPHN1, FAT4, PDIA5, PAK4, NET1, CHRNB1, RAB32, HMBS, TOX3, PCED1A, EXO1, SLC25A5, MRPL39, ATP7B, SMC2, FZD4, SOX5, RPS9, KLF12, HCN2, ANKHD1, YARS2, CISD1, RBL1, NUDT21, ZNF277, N4BP2, THOC2, PNMA2, C19orf81, ZBTB39, C9orf152, CYP20A1, MLEC, NEMP2, HNMT, CDCA7L, DVL2, FAM193A, DPYSL3, KHK, SIRT2, PLOD2, CD151, RAB28, MLLT6, RHBDD2, MIEN1, LRP11, REV1, DEPDC5, HSPA1B, PATJ, RHOQ, CCNB2, NAGLU, KBTBD2, SUN2, HLA-DMB, DNAJC3, ARF6, SHC2, PRR16, PLA2G3, TFPI, GINS2, PTMS, ASAP3, ARHGAP18, TMEM177, MCM3, SPAG16, WDTC1, TMEM231, GABRE, UBE2R2, GMPR2, FDFT1, RNF144B, EML2, VRK2, MID1IP1, WIPF3, MRPS30, NEU1, MAP3K6, MMD, INTS6, PGCKA1, STRADB, NPTXR, PFAS, SCARB1, HK2, SNCA, PITX2, USP31, SYNGAP1, FLOT1, PCDHGB1, CD109, ANG, SLC11A2, CLU, AIFM3, SUMF2, TLE3, SOD2, DHRS13, RAD54L, C17orf58, CDK12, MRPL41, MTA3, MAST2, FAM174B, NQO1, PMVK, PBLD, SLC7A1, PCDHA4, PCIF1, LARP1B, FAM234A, ETHE1, MAPK13, TMSB10, CMTM4, CLDN12, RAB24, PAX8, CCM2, OCLN, BNIP3L, MGST2, CAMK4, DNAJB14, HOXB6, SLC25A6, FHIP1B, UQCC6, POMT2, GNPTAB, METTL25B, BORCS6, CREB3L4, AZGP1, RMI2, CEP57L1, IQSEC2, PEG10, RNASEH1, PLCH1, PSIP1, PLEKHA5, TSLIG3A, ECE1, RPS27A, MTMR2, PAWR, SLC2A1, RNF213, CMTM1, SCG3, KAT7, C5, ERAP1, TMC5, WSB2, ITCH, FERMT1, GPC4, GRB2, ABLIM3, MYO1E, VTI1B, NASP, DNAJC12, SPATA2L, SPG11, FKBP1B, ACTN1, HSPA1A, GSTM4, SLC27A1, CISD2, CA11, VIL1, INHBB, MRPS23, RNPEPL1, CCNC, WT1, LPCAT3, CERS4, COX14, EFR3A, MPZL1, FAT1, DPY30, PTPRK, YEATS4, KLHDC10, GPX8, MVB12A, SUPT7L, RARG, SPATA33, CENPE, ZCRB1, DUSP3, LMBRD1, POC1B, GAS2, PDK4, WASHC4, CAST, PAGR1, RPE, AK4, HIBADH, MAT2B, HABP2, BSPRY, CNNM1, ORC1, ENO1, COBLL1, MPST, EGLN1, EEF2, CHID1, TMEM8B, MAP3K3, SLC17A4, PMS1, SNX14, MPG, NEIL3, ZNF511, ATF4, GSTZ1, NOMO2, PLAAT3, MVD, TMEM123, PHTF1, TRIM35, MED22, CLIC4, SLC2A12, SRP72, TRIM37, SLC31A2, CYB5D1, ARHGEF28, ETFDH, NRCAM, SRD5A3, PDLIM7, TOMM22, SNX30, TECPR2, PCYOX1L, RNPS1, ROMO1, AKR1C1, CA12, DNASE1L1, CDC14B, SLC25A45, GPM6A, SLC35F5, MGST1, ADGRV1, YBX1, VCL, DNAAF9, TMEM54, ERO1A, SLC27A2, RCL1, ITGA3, MAN2B2, HSD17B11, RPL34, STN1, WDR72, TOM1L1, DSN1, TRMT2B, CRYZ, AMER3, SHMT1, TUSC3, STXBP3, SLC44A5, TCN2, FGF13, MED30, RPLP1, FIBCD1, CCDC57, PIH1D1, SARAF, CHMP2A, SERINC3, CMTM8, SERINC2, LAMTOR2, UNC80, FBXO11, SCFD2, RBCK1, FBXO5, ARFGAP3, WDR54, KCNJ11, GGA1, SFXN3, ARHGAP26, UGGT2, NLN, DOCK6, LIAS, PTPRF, SGMS2, VIPAS39, MTRR, DDIT4, ICA1L, CKLF, SPCS2, SLCO2A1, AMFR, GALNT12, FOXO4, MYNN, TTC27, TCF7, SFI1, GALK2, FAM241A, CLSTN2, BRPF3, MYO5C, PHF19, MEPCE, GALE, NHSL1, LPP, HOOK2, PIK3C3, MYO6, COMMD10, CHRM1, VDR, ADAM17, BRSK2, NUCB2, FASN, BDH2, HES4, EVA1B, MAPK11, NEURL1, RIMS3, INTS4, NUP37, PKN2, ERLEC1, CDON, RPL19, PAX5, PIGT, CYP51A1, MGAT2, HMGCS2, MRPL17, KCNB1, COXFA4L2, ANKRD39, N4BP2L2, KCTD3, PECR, MITF, NDUFB10, MAP1LC3A, ALG6, ZFP36L1, NUBP2, NIT2, THAP6, LRRC49, KLHL23, SNRPD3, RPS6KA5, B3GNT3, HOXC6, ABCC11, ZWINT, RIBC2, RCOR2, CYP2C8, TMBIM4, TRIM14, ZNF449, FAM217B, WDR19, JMJD1C, AACS, EDN1, MED23, PDIA6, MAL2, OSBPL3, LRCH4, MSMO1, NCAPG2, XRRA1, EXOC3L1, DCAKD, MED8, SEC61B, GNE, SHKBP1, IDNK, SND1, TNS4, MLPH, NUDCD2, FAAH2, DDC, LGALS1, MRRF, ZBTB42, SLITRK6, PDK1, TC2N, ALDOC, TMEM209, KCTD12, STAM, PKIB, DET1, PUS1, PROS1, PYCR1, HACE1, LGMN, SRBD1, PCDH11X, RASGEF1B, WASHC3, ZNF609, KRT7, ANK2, KTN1, DUSP10, DHRS12, GMPPA, GGT1, TRIM38, PRKAA2, BBS9, SDHD, ANO6, RFC5, SLC61A1, IFITM3, PI4K2B, PEG3, ITGA1, SLC19A2, SEPTIN10, SLC45A3, FREM1, IGF2BP1, BLOC1S1, UBXN11, CEBPG, H6PD, SECISBP2, OSBPL6, RPL13, NEBL, ZBTB16, PCBD2, RNF185, TJP3, CRCP, CEP152, CBR4, EIF3J, PMEPA1, TMED6, ID2, MTIF3, CUL4B, TMEM18, MVK, TLE2, AKR7A3, TNKS2, SINHCAF, MAD2L2, IMMT, CCNH, STYX, RPS24, TSKU, PLEKHG2, ARHGAP11A, MOSPD2, RPL39L, KCNH2, EIF4B, SLITRK1, ELL2, IRS2, CRIPT, ARPC1B, ASL, VCAN, TTPAL, CDT1, ULK4, PPP1R1B, KIF18A, TTC39B, DCTD, DUT, CLN8, IRS1, AREL1, SMAP2, ASCC1, LRRC56, RIMKLA, SMIM15, E2F8, MAN2C1, SQLE, ARMCX4, PPIP5K1, CHCHD3, RPS3, MTMR6, SRPX, CALCOCO1, LNX2, NSDHL, ZGRF1, IL1R1, SLC40A1, KIFBP, HSPA13, CPT1A, HEBP1, SUSD2, SHTN1, HMGCS1, PLEKHH1, EXOC6, G6PC3, SIAE, WASL, STX17, MRPL50, MPI, KAT2B, UBAP2, MESD, CEBPZOS, FKTN, GLRB, CDK6, CLDN4, CD302, CHLSN, APOC1, CDK1, SMUG1, CARHSP1, F12, MGME1, DUSP8, CAPN1, FA2H, GABRQ, PKD1, DNMT1, CHAF1B, GALNT7, P4HB, ARIH1, FBXW4, POU4F2, SOWAHB, TRPM4, SBF1, GARIN5A, WBP4, USP8, UGT2B4, JUN, CENPN, SYDE2, AKNA, SLC6A17, CEP83, JAZF1, EHF, LGR5, AQR, COA4, TNNT1, TRIM3, ABCA7, ZBTB14, POLD1, C6orf132, LONP1, PHF10, CCPG1, SAMD4A, TSEN34, TEX2, TTC8, WDR35, ARHGAP20, GPR37, SLC44A3, AK7, EMB, SLC47A1, BEND3, FADS2, MBNL2, DHCR7, CDK14, SCAF8, ELOVL1, SLC38A10, ACTN4, OVOL2, CNOT11, TAX1BP1, DDIT4L, GCAT, GABRB3, CSNK2A2, PTCD2, AEBP2, ITPRIP, TBX18, CNPPD1, CCNA2, NUP62CL, LONRF1, TMEM60, TMPO, PSAT1, FAM13A, VPS26C, EXOC4, FOXD1, FBXO31, MAMSTR, TOPORS, RPLP0, SMIM30, SYCE2, SYT5, IFT70A, TRIOBP, TSPAN31, SPATA6, PERP, DIAPH2, GRHPR, SNAPC5, PTPN18, KIAA1586, ARG2, SPTB, MTHFD1L, PPP1R21, LYPLAL1, MMP15, SLC7A2, SHD, NDUFS5, PRCP, PKMYT1, GFM1, KIF11, PDHX, SCAPER, SERINC5, NNT, HIP1R, CTNND1, CEP128, SPRYD3, SPSB3, POLR3H, HBA2, FARP2, ADRA2A, ACBD6, TMEM243, SLC25A12, ALG8, CYCS, ESCO2, MAPK1, RABGGTB, SLC1A4, ZNF608, ATP6V1D, LIMK2, TMEM143, RAPH1, NPTX1, ZNF473, CDCA7, INVS, HSD17B12, STAT1, TMEM230, MAGI3, EMD, CDK18, RPS6KB1, TSPAN15, PSPC1, POT1, DGAT2, SEPTIN11, POLR2I, CDKN2D, ZNF697, TGFA, RASIP1, PPP1R3D, LIG1, FKBP5, MAT1A, TMEM38B, ALG5, LTBP4, ALG12, OCEL1, IRX5, VWA8, RPL18A, PTS, PAFAH2, ZFAND2B, CLTA, EIF1AY, SEMA4G, PIN1, FZD1, STAMBP, EEF1A1, USP28, LMBR1, STT3A, PFKL, CEP55, CELSR3, IGF2BP3, ARRDC2, SREBF2, GPT2, TMED7, ETFB, MTR, OXCT1, LARS1, PTRHD1, FAR2, ZDHHC2, ISG15, NREP, TMOD2, KLF9, LNX1, SMPD3, KIF13B, LRP10, ATP1B1, GRIN1, ZDHHC23, ECT2, TIMM10B, LOX, HNRNPR, EIF4ENIF1, EME1, RRM2, EIF2AK1, LRRC8A, ECPAS, MB, TACC2, WDSUB1, TYSND1, DNAH1, ICA1, ADAM9, PNPLA2, MAP7, NPC2, PHKA1, TMT1A, HSPB1, POLA2, GLYATL1, NDE1, RBBP7, POGLUT3, MNS1, INSIG2, PCDH17, PARK7, LIMS1, FAM234B, NAPEPLD, CBX4, RAB4B, PPIC, UNC93B1, SPINK1, RAP1B, TMEM223, UNC13A, MRPL3, EPHX2, SRP54, PC, DYNC2I1, DNAJC4, PARP16, SIRAL1, FDX1, AURKB, ZFP36L2, RPL37, TMBIM1, ATM, PFKFB4, CCDC136, GPR108, VCF1, SDHA, DARS2, USP48, LMNB1, LUM, HOXB9, DYNC2I2, MRPL40, RAC2, WDR83, NFE2L3, SRPRA, OAS3, IMPACT, ANAPC11, RER1, ZSWIM5, COPB1, ARMCX5, TECPR1, KCNC1, SIL1, KISS1R, ERP44, MUC13, STK25, ZWILCH, TAOK3, HLA-C, GATAD1, E2F2, PLEKHA7, ANKRD50, PSME1, ECHDC2, ABRACL, MSH2, MAPT, LDHA, RPL13A, PIGP, FBXO33, LRRC10B, PAQR4, KLF3, CTSH, GDAP2, MPP7, NCOA7, FKBP3, NMU, SLC35F1, MAPRE1, OIP5, TXNDC16, NAALADL2, CLGN, ODR4, CDC42EP4, ADAM22, DNAJC5, ELOVL5, AP1S2, WLS, TMX4, SNX24, AKTIP, CITED2, MYO1C, NPC1L1, SAAL1, MMAB, OSTC, PIGS, PCDH7, ARSD, CDCA4, UAP1, PRIM1, SPOUT1, AKIP1, SF3B5, TRNAU1AP, EIF3D, YARS1, RPL3, PAQR3, ARHGEF37, TRIB3, NRN1, SMARCA2, MARCHF3, TOB2, PHF11, PLA2G12A, DHPS, BTG1, ELAVL1, COL27A1, TECR, ASF1A, NFKBIE, FAF1, DMPK, DAAM1, CYB5R2, YBX3, ALOX15, MYO15B, TMEM242, RSL24D1, SNAP25, EIF4EBP3, RPF2, PKN3, CDH2, IFI35, REEP6, STXBP1

Column: NIHMS2052781-supplement-3.xlsx-shCPSF1_DOWN_geneset-shCPSF1_DOWN_gene_set
Genes (40): SHMT2, COMMD10, VIPAS39, ADM2, HSD17B7, NUDCD2, FOXO4, TC2N, RPL3, RPL13A, ARIH1, POLE4, VLDLR, PGK1, PDCD10, DOCK6, SUCLA2, PITPNM1, IFI35, CCPG1, CLDN12, TMED7, CTBS, HMMR, PSME1, RPE, RPL22, SLC35D2, CCNG1, RTN3, GTPBP2, GEMIN8, RAB26, SORT1, COX20, SLC22A23, EIF3F, SLC7A1, TOM1L1, TMEM14B

Column: NIHMS2052781-supplement-3.xlsx-shCPSF1_DOWN_geneset-Unnamed_1
Genes (40): WASL, OARD1, PHGDH, ACBD6, ASNS, TLE3, ADSS1, HEBP2, CTNND1, KLF9, LYPLAL1, DVL2, IRF2BP2, PLOD2, HPRT1, CCDC57, METTL23, CTNNAL1, FGGY, OSTC, JUND, NUP62CL, NUAK2, P4HA1, ZNF592, PCK2, CPSF1, HIBADH, IAH1, LDHA, DDIT4, ECD, SOD2, SFXN3, CCNI, TMPRSS2, UBE2D2, ATF4, CLDN4, CCNB2

Column: NIHMS2052781-supplement-3.xlsx-shCPSF1_DOWN_geneset-Unnamed_2
Genes (40): SREBF2, CLIC4, SREBF1, CAST, ALDOC, MID1IP1, ACO1, ADD3, MYO6, SLC44A4, FADS1, ERO1A, DLGAP5, SAP30, SLC25A6, SLC1A5, ATP1A1, BTG1, NOP53, EHF, MGST1, SUDS3, WDFY1, BNIP3L, TFPI, BNIP3, GCHFR, PROCR, ECH1, LTBR, HLA-C, SLC11A2, DERA, KLK4, COXFA4L2, PIGV, HMGB2, SCNN1A, KLHDC2, CAMK2D

Column: NIHMS2052781-supplement-3.xlsx-shCPSF1_DOWN_geneset-Unnamed_3
Genes (11): TPT1, SCD, ZDHHC9, PDK1, NMB, SNX14, TACC2, UACA, EXOC4, NXPH4, SLC25A40

Column: NIHMS2052781-supplement-3.xlsx-shCPSF1_UP_geneset-shCPSF1_UP_gene_set
Genes (38): ALPK3, DBN1, UQCC1, PPP1R3F, CDC42EP3, MYO1B, PHLDA1, ZNF25, MC1R, TCAIM, PEX6, AOC3, CSTF3, PSMD2, AOC2, MAMDC4, KCNAB3, EIF4G1, DNHD1, RXYLT1, FOXD4, RCC1, MAP1B, IQCN, PLPBP, ACTA2, H2BC12, POP1, TMEM81, QRICH2, COL4A6, SRGAP3, LRRC37A3, DNAJB6, AGBL3, PTCD1, THAP2, TNFRSF21

Column: NIHMS2052781-supplement-3.xlsx-shCPSF1_UP_geneset-Unnamed_1
Genes (39): SMARCE1, SLC43A2, JMJD4, PFKFB2, RGS5, LEAP2, AP2M1, GOT2, TMEM116, PTPN21, HYPK, SLC25A13, MT-ND6, BCCIP, LCP1, COQ8A, GALNT10, BAX, PANK2, ZNF596, GNA12, HMGB1, HYAL3, COL7A1, THNSL1, LNP1, ME2, CREM, PAQR6, PABIR2, MYO1D, CLDN15, DHX29, USP39, CROT, MME, OGDH, NINJ1, NDN

Column: NIHMS2052781-supplement-3.xlsx-shCPSF1_UP_geneset-Unnamed_2
Genes (6): MAK16, MAF, HSPA4, ERMAP, USP11, KCNC3

Column: NIHMS2052781-supplement-3.xlsx-JTE-607_DOWN_geneset-JTE-607_DOWN_gene_set
Genes (38): METTL1, NUP88, KLHDC2, BOLA2B, SURF2, ATPSCKMT, ZNF593, PACSIN3, TCEAL4, HEATR1, MLH3, TMEM138, ST6GALNAC4, INTS13, TRPT1, RIC8A, PPP3CB, HNRNPUL2, DNAJB1, YDJC, RAD23A, EIF3C, C19orf53, AIFM2, AIMP2, DVL2, STRIP1, CCDC88A, HARS1, LAMTOR1, ZNF512B, PVR, B4GALT7, TBC1D9B, NXN, MRPL28, CIRBP, SMUG1

Column: NIHMS2052781-supplement-3.xlsx-JTE-607_DOWN_geneset-Unnamed_1
Genes (39): ELP6, VPS28, MAN2C1, SLC25A11, SLC39A13, CTPS1, ARHGDIA, TIMM13, STAT1, PEX10, MPRIP, IMPDH2, ORMDL2, COA4, TOMM40L, HGS, GPS1, PYCR3, PSMC5, NT5C, TMEM63A, SPRYD4, YLPM1, FADS1, UBE2S, PRR13, JTB, ZC3H10, MRPS16, DNAJC30, C12orf43, MRPS7, CES2, ZNRD2, HCFC1R1, SQSTM1, MPI, ELOVL1, SBF1

Column: NIHMS2052781-supplement-3.xlsx-JTE-607_DOWN_geneset-Unnamed_2
Genes (40): FANCA, DNAJC1, NOP9, NEK6, ACD, TMEM106A, CDCA3, EXOSC7, ID1, GALE, CD151, INF2, EMC6, NIT2, LIG3, RIN1, AVPI1, LENG1, PLEKHG4, ARHGAP18, SMIM29, UNC13D, ZPR1, RPE, INO80B, UCP2, TCF25, PPHLN1, NMRAL1, FARSA, SUN2, DMAP1, STC2, CHMP6, RPUSD3, PEX19, CHID1, PFKFB2, GFM1, FUOM

Column: NIHMS2052781-supplement-3.xlsx-JTE-607_DOWN_geneset-Unnamed_3
Genes (40): POLR3H, LTBR, SACK1H, CHTF18, GTF2H2, NCOR1, POLR2L, NDUFAF3, OGG1, EIF2B4, PSME4, MRPL57, CHPF2, TMEM223, MLST8, IRAK1, SLC2A4RG, KNSTRN, NDUFAF8, FTSJ3, TMEM141, APRT, TUG1, NDUFB10, SF3B5, USP13, FARSB, STK17A, JMJD4, MMACHC, FCHSD1, PDLIM7, DBNL, DESI1, NDUFV3, NME6, SLC35F6, PUSL1, CYC1, TUBG1

Column: NIHMS2052781-supplement-3.xlsx-JTE-607_DOWN_geneset-Unnamed_4
Genes (40): PGP, PIF1, POLR2E, SF1, SEC22B, SLC25A6, HNRNPR, KNOP1, NABP1, CENATAC, GPATCH4, EIF3J, CHORDC1, BORCS8, SLC38A2, FUBP1, HNRNPU, B3GALT6, FASTK, RDX, MLX, MRPL12, SECISBP2, VMP1, BIRC7, DVL1, DFFA, PLEKHN1, LRRC41, LONP1, TMEM250, DYNC1H1, PPAN, DDIT4, REX1BD, CDC25B, AHNAK, BRD9, EIF1, SNAPC5

Column: NIHMS2052781-supplement-3.xlsx-JTE-607_DOWN_geneset-Unnamed_5
Genes (28): KAT5, C8orf33, ACTN1, SPOUT1, MTIF2, VPS51, PREB, EXOSC6, H4C3, RFC4, NAT10, ECI1, TPX2, CCDC85B, CASP8, SYNC, SPRYD3, RNASEH2C, EMG1, PSME3, CHCHD10, METTL23, TLCD1, CDC20, COX20, HSP90AA1, SLX9, OGT

Column: NIHMS2052781-supplement-3.xlsx-JTE-607_UP_geneset-JTE-607_UP_gene_set
Genes (34): RPL11, FMC1-LUC7L2, H2AC6, NASP, SRSF11, DOK3, RBBP6, PTMA, HINT1, HNRNPDL, SUB1, RPS6, NPM1, TUBA1C, PA2G4, PPIA, TUBA1B, PEBP1, RPL22, EEF1B2, TXN, RPS27A, RPL26, SNRPF, SNRPG, NAP1L1, ANP32A, KPNB1, LUC7L3, SRF, H3-3B, NUDT3, CSE1L, OAZ1

Column: NIHMS2052781-supplement-3.xlsx-JTE-607_UP_geneset-Unnamed_1
Genes (33): DHRS2, BRI3BP, COX6C, UNG, UBE2V2, H2AC18, HIGD1A, RPL9, EEF1A1, H2AC19, BPNT2, KIAA2013, BLMH, DBI, RPS6KA3, ANXA2, UBE2G2, HMGB1, TMA7, DEGS1, RRM1, RPS8, ARF1, HNRNPD, ODC1, FAM32A, PCF11, SSR1, RPS10, H2AZ1, RPS20, SRSF6, PTP4A2

Column: NIHMS2052781-supplement-3.xlsx-JTE-607_UP_geneset-Unnamed_2
Genes (36): GATAD2A, MCFD2, HSP90AB1, RRP15, FAU, ADM5, TCF3, PABPC4, TOPORS, RPL35, RPS21, RAB22A, HSPD1, CCNE1, PNN, PLPBP, SMU1, BACE1, KIAA1143, RPS17, H2BC21, YWHAZ, PNISR, TMEM81, SPTLC2, ACADM, PDCD4, MCM3, MON1B, H1-0, UQCRH, RAN, SCD, YWHAE, NACA, MSX1

Column: NIHMS2052781-supplement-3.xlsx-JTE-607_UP_geneset-Unnamed_3
Genes (28): SLC44A1, NDUFA1, HNRNPH1, PHF10, DIS3, FEN1, DEXI, SREK1IP1, CALR, RPL3, RBBP4, PNPT1, H3-3A, NEDD4L, RPL5, DEK, DNAJB6, YY1, KDELR2, H2BC5, CEMIP2, STK35, SNRPB2, RPL21, FIP1L1, NUCKS1, RPL19, RPLP2

Column: NIHMS2052781-supplement-3.xlsx-shCPSF1_Lengthened_DOWN_geneset-shCPSF1_Lengthened_DOWN_gene_set
Genes (40): UQCC6, TRMT11, TOMM20, TXNRD1, AK3, SUCLA2, ERMP1, LDHA, ERGIC1, MXI1, CYB5D1, IDI1, TIMM10B, SREBF1, SKIC8, GNPTAB, SLC44A4, DDT, ACBD6, MTREX, WASL, SLC25A40, HPRT1, ASNS, PEX7, HIBADH, TLCD4, C1orf21, GNPTG, ENPP4, CANT1, PIGV, EMC7, RIC1, SF3B5, CENPN, GDAP2, KATNBL1, MPC2, TGOLN2

Column: NIHMS2052781-supplement-3.xlsx-shCPSF1_Lengthened_DOWN_geneset-Unnamed_1
Genes (40): N4BP2L2, KYAT3, PLEKHH1, IRF2BP2, PCED1A, GRAMD1A, SHISA4, KLK3, TTC19, SVBP, PITPNM1, TPCN1, WSB1, STXBP1, CLDN4, SLC75A1, MND1, ZDHHC9, LITAF, ERG28, ZNF773, PCK2, ZBTB7B, SOX4, PTPRA, SPON2, GDF15, RPSA, CCDC174, BAMBI, ZNF592, RTL8C, GPI, H6PD, AKIP1, NQO1, PCID2, AK4, SLC25A6, SPTLC2

Column: NIHMS2052781-supplement-3.xlsx-shCPSF1_Lengthened_DOWN_geneset-Unnamed_2
Genes (40): MIA3, KRTCAP3, RPGRIP1L, ENTPD2, RIMKLA, TTC14, NUDT4, FBXW7, NARF, TGIF1, ABHD2, ERLEC1, CALU, RFNG, RRAGD, ALDOC, NR1D2, PIM1, ZMYM3, PGM3, SGSM3, TTC6, FTH1, ENO2, FADS2, PGK1, CENPH, PLOD1, CCSAP, CCNL2, DARS1, ZNG1B, ARFGEF3, SETD5, ISG20, CLDN12, IFI35, ZNF277, GATAD1, GSTM3

Column: NIHMS2052781-supplement-3.xlsx-shCPSF1_Lengthened_DOWN_geneset-Unnamed_3
Genes (40): ZXDB, AIG1, MEX3C, HECTD4, EIF4EBP1, MACROD1, STC2, EIF2A, MDM4, HDAC5, TPD52, ZMYM5, MGMT, DNPH1, ECHDC2, AQR, HDHD2, PFKM, CEP152, ALOX15, AURKB, BCL3, MLF1, CTH, IAH1, SLC1A5, DHX40, GPT2, EOLA2, CENPF, KLC1, ENTPD4, TSSK6, MKRN2, SBK1, RPRD2, IQGAP3, TCEAL4, SMYD3, LEO1

Column: NIHMS2052781-supplement-3.xlsx-shCPSF1_Lengthened_DOWN_geneset-Unnamed_4
Genes (40): RABGGTB, PDK1, DCAF16, CCNG1, MED23, CPSF1, CLIC4, MPLKIP, FKTN, RSL24D1, HMGXB4, TPT1, TMEM59, CCNB1IP1, FAM13A, EIF3E, MLPH, DPY19L3, BBS2, TRIB3, ARIH1, SMAP2, ALDOA, CAMK2D, CCNI, WDFY1, INTS6, SINHCAF, HMGB2, RPS27, USP40, LDAF1, DCTN6, DUSP1, COPB1, RAB32, UPF3B, DPP7, RPL34, TLE3

Column: NIHMS2052781-supplement-3.xlsx-shCPSF1_Lengthened_DOWN_geneset-Unnamed_5
Genes (31): DVL2, CCNL1, CLDN3, EXOC4, CFAP69, VTI1B, RPL14, BTG3, ATP5MC2, ATP1B1, WASF2, TMPRSS2, SRRM1, PWWP2A, ZFAND1, LNPK, CTNND1, STEAP2, PSAT1, LTBR, IRF6, SLC16A1, ST6GALNAC6, NDUFS5, KLF9, CEP83, TAF1D, MGST2, CTBS, DAZAP2, CFDP1

Column: NIHMS2052781-supplement-4.xlsx-LNCaP_113_Shortened_in_CPSF1sh-DPAC_Shortened_genes_for_LNCaP
Genes (110): PIK3R3, SAYSD1, MLEC, PBX2, RIMOC1, TET1, ZRANB2, MARCKSL1, BPNT2, CSNK1D, CBX3, CTBS, ATF3, APP, IRX3, JUNB, XRCC5, RRP15, PLA2G12A, HSPBP1, H2AC19, QDPR, SF3A3, TAF1D, PSIP1, HMGN1, VMA22, ZNF267, ARHGAP29, MYH9, HGSNAT, MTA2, PPP1CC, SDC4, PLK2, MACIR, DNAJB11, ERGIC1, ENGASE, MAGEA3, SLC25A13, ARL6IP5, FAM32A, SNX5, ACVR2B, GNAI2, TMEM101, UBE2A, TOM1L2, SDC1, DDIT4, PEA15, IMP3, POLR3G, DLGAP5, MTERF4, POP1, CENPH, TMEM59, MYL12A, MAGEA6, KCTD10, UQCRFS1, FAN1, PRR13, SPOP, KMT2D, LUZP2, FBXO9, UBL4A, HNRNPD, ZDHHC7, DHX32, ASPNAT, EPOP, AP5M1, EFR3A, TUSC2, RPL13A, E2F1, GOLPH3L, TIMP2, MXD4, COA5, ARL2BP, CCAR2, NSMCE3, UBFD1, SECISBP2L, WDR5, PPAN-P2RY11, BBIP1, FANCD2, ENTPD4, MORN1, STK40, VEGFA, ACLY, PGK1, STAU1, FAM107B, C9orf78, RBBP4, VPS29, OAZ2, RHOA, RRBP1, PCGF2, STRN3, DAZAP1

Column: NIHMS2052781-supplement-4.xlsx-LNCaP_90_Both_in_CPSF1sh-DPAC_Both_genes_for_LNCaP
Genes (88): PTPN1, KIF3A, COA3, PCMTD1, CEMIP2, VAV2, ATG5, GATAD2B, ZNHIT6, TBX3, AK2, RAB35, UGDH, HSPA4L, ZNF277, DCUN1D1, MRGBP, CAMK2D, PGAP6, SEC62, JAG1, POLR1D, CBX5, TMEM164, ELF3, NOTCH2, DDX31, MAGEA10, LAMC1, KDM5A, AURKA, MAOA, DNAJA2, MAF, TRERF1, PDE10A, DLG3, ISYNA1, EFNB2, WNK1, NCAM2, CNBP, RALGAPB, JUND, FOXA1, WWC1, UBE2G2, UTP25, ITFG1, DUSP4, NUCKS1, SRPK1, FANCF, AP1G1, CUL4A, CAND1, CENPN, CHDH, CRTAP, THBS1, DCTN2, RGS5, ID2, ODR4, PHF20, ZBTB14, TRAPPC10, STX6, CDC5L, SOD1, UBE2B, DYNLL2, HMGN2, ATL3, NSD1, RMND5A, TOR1AIP2, NUDT16, IFT38, MAX, GRB2, FKBP3, FAM13A, EIF4A2, IRF2BP2, SERBP1, CRBN, SGK3

Column: NIHMS2052781-supplement-4.xlsx-LNCaP_57_Lengthened_in_CPSF1sh-DPAC_Lengthened_genes_for_LNCaP
Genes (53): RBAK, PRDM2, BLOC1S4, GABRB3, TLCD5, ZNF814, SPA17, SRSF8, SLFN5, IGF1R, VPS53, TMEM237, ATG12, CASK, RAB1A, EAF2, SIPA1L2, CFAP69, ACOX3, DDRGK1, TCEA3, TIGAR, NDUFS1, PPP1R3F, DPF2, SIRT5, CDC42EP3, MPHOSPH6, PPM1D, PANK2, IDS, SRD5A3, LIG4, TM2D2, TMEM179B, SMCHD1, FXYD3, BAIAP2, NSMF, RPRD2, DPYSL3, TARS1, ECHDC1, TCEAL1, SMC2, PSMD8, ZDHHC2, SRP68, PDCD2, CAMK2N2, CLTC, PNPLA2, HDLBP

Column: NIHMS2052781-supplement-4.xlsx-LNCaP95_200_Shortened_inCPSF1sh-DPAC_Shortened_genes_for_LNCaP95
Genes (188): TBCEL, PGGT1B, DCAF6, ANGEL2, CD164, EIF4G1, C2orf72, BCL6, MCPH1, MDC1, ACVR1B, FAM32A, ARL2BP, SYPL1, ZRANB2, IRX3, ZDHHC7, PRR13, SLC35B3, CBX3, TUSC2, ZNHIT3, PAXIP1, PSAT1, SLC66A2, STAU1, PCMT1, CAMSAP2, RBBP4, MTA3, RSRC2, MED28, AP5M1, RSPRY1, AP3M2, TMEM101, RUSC1, LRATD2, GNAI2, H2AZ2, E2F3, DHX32, RPIA, CDYL2, RNF24, NDUFA7, ZNF449, TMEM25, CLPTM1L, ABHD5, SNAPC3, CENPH, SDAD1, SERINC5, THAP2, SLU7, ZHX3, IRS2, ACTR6, KMT2A, KCTD1, SPOP, ZNF267, TMOD3, GRB2, PCGF2, OCIAD1, LRP12, UBR1, BRPF3, TUB, PLEKHA5, TLK2, NUCLEOLIN, CCNG2, RPS6KB1, MAGEA3, KPNA2, MNT, FAM47E-STBD1, ARL6IP5, MBD1, EIF4A2, TVP23C, SDC1, MCL1, OSBPL5, PRPSAP2, ASPNAT, PHKA2, GABARAPL1, MAP9, IMP3, CD9, UBE3B, OTUD3, RIT1, TACC2, PTPN2, OAZ2, DCAF16, XRCC5, PMAIP1, CRKL, ZNF35, BRCA2, DNAJA1, LPL, DNAJB11, TAF1D, PAM, TAF5L, SETD3, PLEKHA8, AURKA, SF3A3, SLC31A1, SF3B1, GIGYF2, SCAF4, POP1, UBALD2, NAAA, CDKL3, ELOVL5, DNAJA3, USP10, CFAP44, TRAPPC2B, LUC7L, MICAL2, ARFGEF1, BCL9, CADM4, LATS2, FANCD2, SPCS1, TMEM131L, RRBP1, GET4, HSPA14, MAGEA6, MYL12A, GTF3C1, IDS, ARNT, TGIF1, CHMP3, ACBD3, ANKRD42, LEMD2, NOB1, KCTD10, RBBP5, KDM2A, MRPL32, GBP1, MPHOSPH10, GREB1, AIF1L, CPOX, WNT10A, UQCRHL, SETSIP, GABARAPL2, LCOR, BUB1, IQSEC2, HMGN1, CLSPN, UBE2D2, MARCKSL1, RBM41, DRG2, ACTR3B, TOM1L2, REV3L, FBXO38, DNAJB5, RPGR, GALNT2, CERT1, TMEM158, LEAP2, MYH9, ARHGAP11A, IDH1, DPY30
